Paper: PMC6730898
Source: Rummagene, which extracts columns of genes from supplementary tables. Genes are given as human symbols even where the study used another organism, and not in the table's order.

Column: pone.0221476.s001.doc-0-Gene_Symbol
Caption: a CpG site to categorize early and late stage tissue samples (Table A in **S1 File**)  Supplementary Tables.(DOC)  Click here for additional data file
Genes (100): ZFAT, ARHGAP26, SSH1, WIPI2, DDA1, CCZ1, ZFP62, YWHAG, GATA2, TPRG1, MTHFD2L, PLCD3, ZNF529, FASTKD4, USP46, TACC2, EEFSEC, THRB, ATP1B1, TBCEL, FLAD1, CCZ1B, FAM222B, NFIB, ATP5F1B, ARID4B, CCDC47, CAPZB, SAMD4A, DRC9, RFTN1, TRIM27, ITGB1, NSMCE2, NDUFS2, SLC39A13, SAP30BP, NOLC1, STAMBP, ARHGAP1, NCKAP5, HYLS1, SLC39A7, DNAJB6, TTC7A, ARHGEF40, DRC8, TMEM165, APPBP2, ACTN1, PIGT, AGAP3, ALDH1A2, NPPA, CAP2, RPTOR, CACNB4, SH3GLB2, CTSB, SLC8B1, TBX15, UBASH3A, CNPY3, UHMK1, KIAA1217, TOX3, CD82, ZFHX3, UBE2C, PCGF2, TXNDC9, PTK2, SLC23A1, ARL13B, UBE3D, IQSEC1, CHMP4B, CDC42BPG, CACNG1, CCNY, PDZD8, ABCG8, STEAP3, FLNA, SWAP70, ZNF566, QTGAL, SPRED1, ZFP64, CMC1, SHC1, BICD1, DLST, PPP1R15A, GAD1, PANX1, PRKCA, MTHFD1L, PUS1, PPP1R16B

Column: pone.0221476.s001.doc-2-Gene_symbol
Caption: a CpG site to categorize early and late stage tissue samples (Table A in **S1 File**)  Supplementary Tables.(DOC)  Click here for additional data file
Genes (90): IMPDH1, TTR, SGO2, PRR11, SLC2A2, SLC22A1, GPC4, NOMO1, PSMD1, ABCC1, UBE2J2, ANLN, BDH1, HK2, EXO1, PAFAH1B3, CENPA, ITGB1BP1, BRSK2, CCT8, SLC22A10, ASPDH, GBA3, RALY, DHRS13, HEATR6, E2F6, EFNA3, HRG, DPYS, F7, CYP2C9, APOF, CNFN, CENPO, GLYATL1, PIMREG, FTCD, ZNF32, UROC1, ALDOA, ENO1, CDCA2, RDH16, F2, QTGAL, HILPDA, SERPINC1, SLC13A5, SKA1, BOLA3, JPT1, SLC27A2, HAO1, SPP2, CYP4A22, CYP4A11, CANT1, NCAPH, FUNDC2, GPSM2, UPB1, SHCBP1, ITIH1, FBP1, SRP68, CYP2B6, CENPE, TMEM201, TYRO3, HSD17B6, SLC16A2, PLK1, CCNF, UBE2S, SLC6A8, PROZ, ACOX2, HPX, EFTUD2, TIGD7, A1BG, DLGAP5, RGN, CYP2A6, RACGAP1, YTHDF1, SLCO1B1, SARDH, CDC6

Column: pone.0221476.s001.doc-3-RNA_transcript
Caption: a CpG site to categorize early and late stage tissue samples (Table A in **S1 File**)  Supplementary Tables.(DOC)  Click here for additional data file
Genes (34): RPP25, A1BG, CDCA5, FTCD, ITIH1, NECAB1, ZNF576, NCAPH, CNFN, RAMP3, GPR37L1, CFHR3, NETO2, ELOVL3, SPP2, LCAT, SLC2A2, MAT1A, CYP2B6, FNTB, ALDOA, CYP4A22, CANT1, GLYATL1, DCK, UROC1, HSD17B6, EFNA3, JPT1, SLC22A10, POFUT4, BDH1, HILPDA, QTGAL
